Source: Rummagene, which extracts columns of genes from supplementary tables. Genes are given as human symbols even where the study used another organism, and not in the table's order.

Genes (17): PARP16 PARP14 TNKS PARP12 PARP10 PARP2 TIPARP PARP4 PARP15 PARP3 TNKS2 PARP9 PARP11 PARP6 PARP1 PARP8 ZC3HAV1
Column: fcell-10-864101.nxml--ADP-Ribosyl_transferase; fcell-10-864101.nxml--Poly_ADP-Ribosyl_polymerase
Caption: “PARP” should be used as a separate term to describe various ARTD family members (**Table 1**)  Summary of PARP familyPARP1PARP2PARP3PARP4TNKS1TNKS2PARP15PARP14PARP9PARP10PARP11PARP12PARP13PARP7PARP16PARP8PARP6

Paper: PMC9149570
